Gene lists read by software from the paper's tables and supplementary files (Rummagene). Names were converted to human gene symbols, whatever the organism studied; row order is not kept.

Genes (6): KRT1, KRT3, KRT4, KRT5, KRT7, OCA2
Column: bmjopen-14-11-s001.pdf-8-Unnamed_0

Paper: PMC11552018
